Paper: PMC13781716
Source: Rummagene, which extracts columns of genes from supplementary tables. Genes are given as human symbols even where the study used another organism, and not in the table's order.

Column: Table1.xlsx-Table_S2-Supplementary_Table_2_Differential_expression_statistics_for_candidate_gene_of_CCN4_knockout
Genes (31): AHR, APCDD1, APOD, ASPN, B2M, CCN5, CHRDL1, CILP2, CLU, COL11A1, COL1A1, COL3A1, COL5A2, CXCL13, DUSP1, FTH1, GASK1B, GPM6B, GSN, GUCY1A1, HLA-B, HLA-C, LAMB1, MFAP4, MGP, NID1, PRELP, SOD3, STEAP1, TIMP3, WNT5A

Column: Table1.xlsx-Table_S3-Supplementary_Table_3_Differential_expression_statistics_for_candidate_gene_of_DPT_knockout
Genes (32): AHR, APCDD1, APOD, ASPN, B2M, CCN4, CCN5, CHRDL1, CILP2, CLU, COL11A1, COL1A1, COL3A1, COL5A2, CXCL13, DUSP1, FTH1, GASK1B, GPM6B, GSN, GUCY1A1, HLA-B, HLA-C, LAMB1, MFAP4, MGP, NID1, PRELP, SOD3, STEAP1, TIMP3, WNT5A
